Paper: PMC8688859
Source: Rummagene, which extracts columns of genes from supplementary tables. Genes are given as human symbols even where the study used another organism, and not in the table's order.

Column: fimmu-12-753929.nxml--symbol
Caption: There are 4 genes in all 10 methods, namely IL17A, IL2, CD44, IGF1 ( **Table 2**)  Top10 EP-DEGs by 10 topological analysis methods of CytoHubbaCD44IL2C3IGF1IL17ACTNNB1CD47VCAM1LCN2IL3
Genes (20): OSM CSF3R ADCY1 MERTK KITLG SLC4A4 NINJ1 NAGA FGF20 MMP1 SPAG11A HDGFL3 PSG5 MAPKAPK2 KRT13 CTSC CTRB2 PLEKHO2 ENPEP ANGPT4

Column: fimmu-12-753929.nxml--MCC; fimmu-12-753929.nxml--MNC; fimmu-12-753929.nxml--EPC
Caption: There are 4 genes in all 10 methods, namely IL17A, IL2, CD44, IGF1 ( **Table 2**)  Top10 EP-DEGs by 10 topological analysis methods of CytoHubbaCD44IL2C3IGF1IL17ACTNNB1CD47VCAM1LCN2IL3
Genes (10): IL13 CD44 VCAM1 IGF1 MMP1 KITLG IL2 IL17A OSM IL3

Column: fimmu-12-753929.nxml--Degree; fimmu-12-753929.nxml--Closeness
Caption: There are 4 genes in all 10 methods, namely IL17A, IL2, CD44, IGF1 ( **Table 2**)  Top10 EP-DEGs by 10 topological analysis methods of CytoHubbaCD44IL2C3IGF1IL17ACTNNB1CD47VCAM1LCN2IL3
Genes (10): CD44 IL2 IL17A IL3 VCAM1 IGF1 CTNNB1 KITLG C3 IL13

Column: fimmu-12-753929.nxml--BottleNeck
Caption: There are 4 genes in all 10 methods, namely IL17A, IL2, CD44, IGF1 ( **Table 2**)  Top10 EP-DEGs by 10 topological analysis methods of CytoHubbaCD44IL2C3IGF1IL17ACTNNB1CD47VCAM1LCN2IL3
Genes (10): VCAM1 IL17A IL13 CTSD CD47 C3 CTNNB1 CD44 IGF1 IL2

Column: fimmu-12-753929.nxml--EcCentricity
Caption: There are 4 genes in all 10 methods, namely IL17A, IL2, CD44, IGF1 ( **Table 2**)  Top10 EP-DEGs by 10 topological analysis methods of CytoHubbaCD44IL2C3IGF1IL17ACTNNB1CD47VCAM1LCN2IL3
Genes (10): KITLG C3 CD44 IGF1 CSF3R IL13 VCAM1 IL17A IL3 IL2

Column: fimmu-12-753929.nxml--Radiality
Caption: There are 4 genes in all 10 methods, namely IL17A, IL2, CD44, IGF1 ( **Table 2**)  Top10 EP-DEGs by 10 topological analysis methods of CytoHubbaCD44IL2C3IGF1IL17ACTNNB1CD47VCAM1LCN2IL3
Genes (10): KITLG C3 VCAM1 IL17A IL2 CD44 IL13 IL3 MMP1 IGF1

Column: fimmu-12-753929.nxml--Betweeness
Caption: There are 4 genes in all 10 methods, namely IL17A, IL2, CD44, IGF1 ( **Table 2**)  Top10 EP-DEGs by 10 topological analysis methods of CytoHubbaCD44IL2C3IGF1IL17ACTNNB1CD47VCAM1LCN2IL3
Genes (10): CD47 PRKACB C3 LCN2 IL13 CD44 IL17A IL2 CTNNB1 IGF1

Column: fimmu-12-753929.nxml--Stress
Caption: There are 4 genes in all 10 methods, namely IL17A, IL2, CD44, IGF1 ( **Table 2**)  Top10 EP-DEGs by 10 topological analysis methods of CytoHubbaCD44IL2C3IGF1IL17ACTNNB1CD47VCAM1LCN2IL3
Genes (10): C3 LCN2 CTNNB1 CD47 IL17A CD44 IL3 IGF1 VCAM1 IL2

Column: Table_2.xlsx-Sheet1-Genes
Caption: Click here for additional data file
Genes (132): MMP1 ADAM12 ARSF FRMD4B MDK IL1RAP NIBAN1 HLA-DRA ASPN BLVRA ZPBP PPIB CTSD TLL2 ADAMTS8 TNFSF15 STK24 PRKACB CSTA CSF3R KRT13 ACR APOH WNT1 TOR4A SPINK5 ANGPT4 CATSPERG REG1B ADCY1 STX2 HIRA GAL3ST4 TNFSF8 C3 AASDHPPT OLFML3 NCOA3 F2RL2 LPO DCXR TINAGL1 ADH6 OSM IL22 ENPEP EHD1 RAB11FIP4 RUVBL2 FCN3 SLC2A5 C1QB SPAG11A LYPD3 CALM1 PLEKHO2 UTS2 RFXANK EPS8L2 IL2 TFPI ANO1 CPA1 FGG PLVAP FCN2 CTSC S100A9 FGF20 NINJ1 IGF1 MAPKAPK2 GRIA4 YBX1 RAB11B CD14 IFNB1 MERTK PAM HDGFL3 DPYS FUT3 PXDN PYCARD TECTA VCAM1 PCDH12 TG GK2 EMC10 TREM2 MBL2 BMP7 VNN1 LCN2 HLA-C H3-3A CAPG CD74 CD44 WNT16 LTBP1 COLEC10 PI15 CTRB2 LNPEP EDIL3 GDF3 SLC4A4 ZBTB38 KITLG BSG CTNNB1 CD47 LGALS1 LAMA2 BTC IL3 PSG5 SERPINA3 IL13 NRF1 PRSS12 MNDA NAGA IL17A ACHE PLA2G2E INHBE CSPG4 FBN2 PCK1

Column: DataSheet_1.csv--name; DataSheet_1.csv--shared_name
Caption: |logFC|≥1 and P<0.05 as DEGs, and a total of 540 DEGs were screened ( **Sup 1**)  Click here for additional data file
Genes (17): IL17A MMP1 IL22 LCN2 KITLG EDIL3 S100A9 IFNB1 IGF1 IL2 IL13 IL3 CD44 VCAM1 OSM C3 TNFSF15

Column: Table_6.xlsx-10_CytoHubbatopological_methods-Name
Caption: Click here for additional data file
Genes (85): MMP1 WNT16 PPIB TOR4A PYCARD F2RL2 LYPD3 WNT1 C1QB IL1RAP IFNB1 PRKACB ADCY1 IL2 CTNNB1 CSTA ADAM12 ACR VCAM1 TREM2 NRF1 IL17A FGF20 MERTK FCN3 MNDA VNN1 IL22 CTRB2 LCN2 ZPBP RAB11B BMP7 LNPEP CTSC YBX1 C3 HLA-C CPA1 CSF3R RFXANK CSPG4 CALM1 APOH COLEC10 RUVBL2 CD14 PCK1 TINAGL1 KITLG S100A9 LPO LGALS1 FBN2 SERPINA3 NAGA RAB11FIP4 MDK UTS2 LTBP1 OLFML3 BSG TNFSF15 IGF1 OSM TECTA MBL2 ENPEP IL3 HLA-DRA CD74 IL13 CD44 TG LAMA2 SPINK5 FGG FCN2 EDIL3 GRIA4 TNFSF8 CD47 SLC2A5 NCOA3 CTSD

Column: Table_1.xlsx-Sheet1-Genes
Caption: Click here for additional data file
Genes (514): SRSF10 RAD54B EDIL3 IFIT1 EPHA2 FUT3 BTBD2 CYP4F11 ELP6 TMC7 FGG TCAP LRRC8E NIBAN1 ASPSCR1 ZFP36L2 SLC38A4 FGF20 ORC4 ONECUT1 ASPN MAPK4 CLEC7A RPS6KB1 ATG13 TELO2 GPR15 ZNF385D ADAT1 ME1 SRPK3 NRF1 GAMT FOXO1 REL CBFA2T2 ZNF506 RRP9 KCNAB1 RBPJL KCNN3 SULT1E1 IFNB1 POLD4 MYL10 SUGCT HMG20B TYMS GUCA1B PCDHGA8 MMP1 H3-3A RBFOX2 PRKG1 TPP2 PLA2G2E ZXDC GPR88 EMP3 SOX14 HOXD9 CHRM3 PI15 EPB41L4B KRT13 STRN3 FCN2 PRRX2 ALLC FCN3 RAG1 PAWR CFAP69 ALG3 SYN3 SMIM2 IL17A NT5DC2 ABCD1 MED8 ZC3H15 TNFRSF4 PLD2 CYP2E1 LCN2 ARVCF SSTR3 SNAPC4 CORO7 KCNK12 TPD52L2 COQ7 ITPK1 TGFBRAP1 GPR107 VCAM1 JUND ZNF135 TOR4A DNAJB4 FKBP11 GPX1 ACR STON1 MDK RAB11B RPL29 GP9 PSG5 RPAIN DNAJC28 TXN2 RBMS1 MBL2 NDUFB7 LPO BTC ING1 ASB7 NDC80 TRPV6 BMP7 UTS2 BRIP1 ARSF OLFML3 EPS8L2 MAGEA6 ZNF780B EN1 TTC9 KLHL7 MALL LHX1 PHF20 FOXD1 PRR5 GK2 STK17B MTHFSD CD3D NEK1 LTBR SPINK5 CTNNB1 MAPK8IP3 CENPU GAL3ST4 MAPKAPK2 OSM FBN2 MAP4K3 FHL1 ADH6 PCDHB8 BUB3 CLDN8 RRP7A SLC38A2 PREX2 PSD3 LNPEP SH3BP2 EMC10 KITLG TBC1D2 ETV6 CACNA1S MELK RGS13 MERTK APLNR STK24 IGF1 SLC6A3 BSG TRIM23 IL3 CATSPERG DPYS GYPC IL22 FDXR ZNF493 DEPP1 HIRA UPF1 GDF3 UBE2H CLN6 PDP1 MTMR10 SMIM14 REG1B GTF2F2 IL13 BBS7 UBE4B NCOA1 MRPS12 DYRK2 PCK1 ADCY1 MPZL2 ACHE NINJ1 MACF1 GPD2 GMIP CREBBP TUBGCP3 SGCB RGS3 TMEM106B CBFB AGAP1 HKDC1 AKIP1 NVL ABHD2 OXTR CD200 ZNF682 ANGPT4 GRAP QSER1 SLC6A16 ATP5F1D SLC30A10 CLSPN MNDA MILR1 GABRB3 CTSC APOH ZNF276 PLPBP CD44 SCN9A POLL SPAG11A GALC RECQL5 TREM2 EBP NOVA2 RNF17 CALML4 CTRB2 PXDN C3 LMO1 PLVAP SIGMAR1 BLK EHD1 TAF10 TFR2 EED CSF3R STAB1 SLFN12 RAB11FIP4 CYP7A1 LAMA2 CA5A ADAMTS8 SGCD TFDP3 TG PLEKHO2 PEX6 SLC12A4 HNRNPH1 ZHX3 RAD54L2 YAP1 GLRB OR10H2 APOBEC1 ADH1A MPDU1 SIRPB1 CD14 CDC45 TENT5A COX5B COLEC10 BRD8 PAM ZPBP CALM1 MAGEB3 SHC3 RAB32 TLL2 SHOX2 UBE2S ZDHHC17 ACOX1 MYOG GNGT1 MNMIP1 IL2 MAFK GUCY1B1 VCX2 TNFSF15 GRIK5 MAML3 SMC3 RBM17 SNX1 GRIN2D NR1I3 NFIX NAGA SMAD6 CLEC4E KNTC1 SLC6A9 TMEM238L SMTN ZSCAN2 RNF41 KLHL18 SLC4A4 TMEM47 WNT1 SOX30 ZNF395 ADGRE1 INHBE SF3A2 KLF13 MOGAT2 TFPI HDGFL3 FRMD4B SLC25A21 CSPG4 HCFC1R1 MYH7 LPAR4 RFXANK ISOC2 LYPD3 NOL12 MT4 MED24 RORC BRF2 CD74 ADAM12 EFHC1 PCDHB12 CSTA MED14 RRAD NFAT5 SLC35A3 PTCH1 HLA-DRA ZNF426 MMP15 ZBTB48 FXN PRKACB CTSD ENPEP PCDHGA1 GALNT8 YBX1 PCDH12 PPIB MRPL35 HTR7 TRIM33 NCOA3 TRPM6 NDUFA5 MKI67 HPS1 PHKA1 DLG2 BYSL FXR2 FAM169A TECR CYBA LGALS1 SERPINA3 BEST1 IFI44 CASP8AP2 PRICKLE3 SLC10A3 FBXO40 BAG5 PAX1 PDE12 USP7 HOXA4 RNF126 VNN1 STX2 PGRMC1 HOXA2 RANBP1 HCAR3 NRSN2 S1PR4 POR STYXL1 HOXD4 COQ8B SERHL2 PCDHA5 PDE3B DCXR NOP16 NR2C1 MYO7B GRIA4 F2RL2 TIMM44 TNFSF8 FAM89B DHRS2 PCGF1 CD47 LTBP1 S100A9 PMAIP1 ETV2 CPA1 SRRM2 BICD2 MSRB1 SRPK2 TNK1 PBRM1 PYHIN1 ANO1 IL1RAP SOCS1 DIO1 NMBR SLC2A5 DCSTAMP POLG2 CYP2C8 PDE3A C1QB MAPKAPK3 PAX4 MAPK8 C2CD2L RAB38 PEX10 AASDHPPT ZBTB38 KLHL20 ZNF696 TNKS MAGI2 THAP9 SLC13A1 UBXN1 GAD2 CYP4F3 ZNHIT1 DHX35 TECTA FBXO22 PAK1 PSIP1 VPS13A RUVBL2 WNT16 STK3 MYH1 PIAS4 PYCARD KDM4C ACSM3 CLPTM1 LGALSL PRSS12 CASK MAP2K5 NOAZFP CAPG RNF125 DOC2B LARP4B CDKL3 BLVRA BRSK2 IRF2BP1 TANC2 DCT G3BP1 GPATCH2L IRF9 SMG7 KCNH1 ZFP36 HLA-C SMARCB1 AP5S1 RAB23 FOXD2 TINAGL1

Column: Table_5.xlsx-Cluster_1_default_node-name
Caption: Click here for additional data file
Genes (9): IL3 OSM IGF1 IL2 IL13 KITLG VCAM1 IL17A CD44
